Paper: PMC10685511
Source: Rummagene, which extracts columns of genes from supplementary tables. Genes are given as human symbols even where the study used another organism, and not in the table's order.

Column: 13018_2023_Article_4279.nxml--Canonical_marker_genes
Caption: Two scRNA-seq datasets of **1**  Annotation of Seurat clustersCD68CD68, MKI67MMP9CLEC10ACD3DTPSAB1LUMTAGLNVWF
Genes (8): CD3D, CD68, CLEC10A, LUM, MMP9, TAGLN, TPSAB1, VWF
